Paper: PMC12715184
Gene lists read by software from the paper's tables and supplementary files (Rummagene). Names were converted to human gene symbols, whatever the organism studied; row order is not kept.

Column: 41598_2025_Article_27690.nxml-Table_7-Antibody
Genes (5): CD44, MLH1, MSH2, MSH6, PMS2
